Paper: PMC11634862
Gene lists read by software from the paper's tables and supplementary files (Rummagene). Names were converted to human gene symbols, whatever the organism studied; row order is not kept.

Column: Table2.xlsx-Sheet1-Unnamed_1
Genes (17): B3GAT1, CCR7, CD19, CD24, CD27, CD28, CD38, CD4, CD8A, CR2, IL7R, KIR3DL1, KLRD1, KLRK1, NCAM1, NCR1, PTPRC
